Gene lists read by software from the paper's tables and supplementary files (Rummagene). Names were converted to human gene symbols, whatever the organism studied; row order is not kept.

Genes (29): ABCC3, ACAT2, AKR1C3, ATIC, ATP6V1F, BPNT1, BTF3L4, COMMD10, CTSC, DCAF7, DNAJB9, EIF3H, ERO1A, KIFBP, KLC4, LPA, MYBPC3, PPP1R7, PRPF3, PRTFDC1, RPL6, SERPINB6, SIRT5, SLC8A1, SUPT5H, TALDO1, TNNC1, TOR1A, VPS52
Column: v1.xml-Table_3-Symbol

Paper: PMC13786815
